Paper: PMC8637624
Gene lists read by software from the paper's tables and supplementary files (Rummagene). Names were converted to human gene symbols, whatever the organism studied; row order is not kept.

Column: Table1.XLSX-Supplementary_Table_3-Unnamed_3
Caption: Click here for additional data file
Genes (28): UNC5B, PCBP3, SCGB3A2, MGAT4C, GULP1, HDX, CERS6, LSAMP, KCNJ9, HOXA9, ZMYM2, PLCE1, NOD2, RPS6KA3, BTG1, NAALADL2, PPFIA3, TAFA1, SLC25A37, SF3A3, PPARGC1A, RYR3, KRT8, CHIC2, TBC1D19, SUCNR1, MBNL2, DCUN1D4

Column: Table1.XLSX-Supplementary_Table_4-Unnamed_3
Caption: Click here for additional data file
Genes (43): ADGRL3, CORO2B, UBE2L3, TCTN3, ATP11B, TCERG1L, ERBB4, BTG1, NSDHL, FOXI3, HOXB13, GULP1, VEGFA, LNX1, FGD6, DLC1, CCDC91, SCGB3A2, TRPM4, SF3A3, TBC1D19, SLC2A13, MECOM, GRID1, EXOC1, HDX, MACROD2, ZNF536, SLC6A4, UBXN2B, GJA3, BPNT1, NSRP1, SLC16A2, TSHR, BASP1, ZMYM2, ZFHX3, CERS6, CEP97, RYR3, DIP2B, COLEC10

Column: Table1.XLSX-Supplementary_Table_5-Unnamed_3
Caption: Click here for additional data file
Genes (18): CHRM1, ALOX5AP, DCLK1, UBL3, FLT1, SLC3A2, B3GLCT, KATNAL1, MEDAG, ZFPM2, PDS5B, NBEA, RXFP2, HSPH1, RFC3, MTUS2, USPL1, CAPN1

Column: Table1.XLSX-Supplementary_Table_6-Unnamed_3
Caption: Click here for additional data file
Genes (27): SPATA16, B2M, SNX24, DAZL, EPB41L1, TSPAN9, SNX5, MGME1, TBC1D5, SLC3A2, TMPO, PAQR9, USPL1, EYA1, VIPR2, DCAF13, SLC24A3, HSPH1, INA, TEX36, AFMID, FAM124A, UBL3, MALRD1, AFF1, RREB1, RXFP2

Column: Table1.XLSX-Supplementary_Table_7-Unnamed_3
Caption: Click here for additional data file
Genes (32): ADAR, EXT2, TTLL6, BMP2, NGEF, NHLRC1, AASDH, FBXL3, PDLIM5, ZFAND5, ACCS, FAT2, ANO3, RAB3C, ALX4, EBF1, EPHB1, KIF21A, KATNAL1, B3GLCT, BMPR1B, RXFP2, KCNN3, RBFOX1, ARHGEF12, SMG6, SLC25A44, EMCN, CEP128, CNTRL, CRADD, TNXB

Column: Table1.XLSX-Supplementary_Table_8-Unnamed_3
Caption: Click here for additional data file
Genes (36): TRPM3, RXFP2, KTN1, ATG10, SCEL, KATNAL1, SLC45A1, SNTG1, UNC5C, HS6ST3, TSHZ2, EPHB1, CNTRL, DLGAP2, SDCCAG8, NCAM1, CRYBA1, ACCS, EXT2, BMPR1B, CDH8, NPTXR, FBXL3, SLC25A44, IFT46, ALX4, RBFOX1, CEP170, ADAR, GRIA4, FOXO4, PMP22, RGS7BP, SLC45A3, CEP128, MAGI1

Column: Table1.XLSX-Supplementary_Table_9-Unnamed_3
Caption: Click here for additional data file
Genes (28): PCSK5, PCBP2, PTPN21, CEP290, TENM3, ADGRL3, KIT, PPP1R9A, RXFP2, GLI3, SERPINI1, SLC9A9, ATP2B1, PRR13, FMNL3, FXR1, HSD17B12, NRXN3, KLHL29, STRN, LURAP1L, FXN, CDH4, EXT2, FOXN3, SMG6, CLIC4, ALX4

Column: Table1.XLSX-Supplementary_Table_11-Unnamed_3
Caption: Click here for additional data file
Genes (34): RAVER2, EPHA2, SELP, MSI2, PABPC5, GLA, BNC2, MBOAT1, ALX4, ZNF536, GHR, NBEA, NPR2, RNF213, HERC3, STK10, RALY, ANGPT4, GAS1, ANKS1B, IL1RAPL2, TSHR, NALCN, FGGY, SRL, HAL, ABI1, NOVA1, SEMA6A, LUZP2, BEND2, TMEM117, NELL1, PRR16

Column: Table1.XLSX-Supplementary_Table_12-Unnamed_3
Caption: Click here for additional data file
Genes (47): PIPOX, CPSF6, DRC11, SERPINA5, SOX8, PHKA1, ANK3, PRR16, SATB2, ESR2, SGF29, NPR2, PABPC5, TSHR, IL1RAPL2, BPGM, GINM1, TENM3, ZPLD1, LPCAT2, POLR1F, ABI1, EXT1, EMB, ADGB, HERC3, NELL1, CPEB4, PDSS1, NAV3, SEMA6A, MSI2, RAI2, IRF2BP2, MOSPD1, NPAS3, PDZRN4, MBOAT1, DSG1, AMBRA1, NBEA, STAT1, MAPKAP1, ARHGAP26, MMRN1, STK10, GRID1

Column: Table1.XLSX-Supplementary_Table_13-Unnamed_3
Caption: Click here for additional data file
Genes (28): SCGB3A2, CCN2, TCF25, BMPR1B, ATP10D, TMEM8B, NPR2, PTCH1, SIPA1L1, SSBP2, TMCO5A, BMP2, FAM221B, UNC13B, MSRB3, SUPT3H, ASPH, ALX4, GRID1, ANKRD6, GRID2, DHCR24, BTG1, ZEB2, FOXP1, FBL, SORBS1, KLHL29

Column: Table1.XLSX-Supplementary_Table_14-Unnamed_3
Caption: Click here for additional data file
Genes (44): FOXI3, BTBD8, GPC6, POLR2J, EXT2, FUT8, CPNE5, CPQ, GRM8, SORL1, BTG1, CMBL, SCGB3A2, FBL, RAI2, EPHX2, PPARGC1A, RORA, RBBP8, SLC20A2, TCF25, PTCH1, CMAS, NDST4, TAFA2, ASPH, PDCD11, S100A9, SUPT3H, PHF20L1, MDN1, ABLIM3, MACROD2, UNC13B, MSRB3, NTNG1, ZFAT, BNC2, SIPA1L1, ALX4, PCDH1, RAB27A, VCL, ARMC12

Column: Table1.XLSX-Supplementary_Table_15-Unnamed_3
Caption: Click here for additional data file
Genes (36): PRUNE2, ANKRD12, ERBB4, ATRN, PEAK1, KCTD16, TSHZ2, EPB41L3, MAST4, HYDIN, SLC14A2, CSMD3, PDE3A, DSG3, TNRC6A, KCND2, NPAS3, ADRA1A, ADAMTS17, ACOX3, IL31RA, PLCG2, NIPSNAP2, PDLIM5, SYK, SH3RF2, UTRN, PAX1, MC2R, TRPV2, TMCO5A, GALNT17, CALN1, NAV3, SIPA1L2, DIO2

Column: Table1.XLSX-Supplementary_Table_16-Unnamed_3
Caption: Click here for additional data file
Genes (43): LRFN2, GDF6, GLIS3, UTRN, TNFSF11, CCDC178, TRAM1L1, RPH3AL, SPATA22, GNA14, IL31RA, PDE3A, XPOT, SLC4A5, TNRC6A, EPHA4, PLCG2, RNF126, MDFIC, DMAC1, GRAP2, PARP11, GLRA1, SPAG16, TTC7B, CTNNA3, PKHD1, PPP2R2B, SLCO5A1, KIAA1549L, GRID2, NAALADL2, EXOC6B, PRDM6, GSTA1, KCNV1, DENND10, CMKLR2, DDIT4L, NIPSNAP2, ALDH1B1, BCL6, CEP128

Column: Table1.XLSX-Supplementary_Table_17-Unnamed_3
Caption: Click here for additional data file
Genes (25): CCDC180, GTF2F2, CADM1, KATNAL1, PAPPA2, SLC1A1, VSIG10, MB21D2, PELI1, SLC9A7, CD58, ANXA2, TMEM163, SCD5, SCG2, TMEM154, KRAS, DENND6A, EDA2R, FOXP1, CCDC54, SMURF2, DCHS2, DDX24, PTPN11

Column: Table1.XLSX-Supplementary_Table_18-Unnamed_3
Caption: Click here for additional data file
Genes (46): ERC1, PIK3C2G, RAD51B, CCDC171, PDGFD, TMEM266, MCCC2, CADM1, ETFRF1, ELP3, TPBG, ATXN7L1, ALKBH8, OSBPL6, COP1, SMURF2, BNC2, NEUROD6, GLS, WDR7, RNF213, PAPPA, ZNF217, GKAP1, TTN, STRBP, CGN, ARAP1, CNTN1, LURAP1L, PTGFR, TCTN3, SH2D4B, KCNU1, SLC7A11, NCOA3, ZNF469, MB21D2, RCL1, MBD2, DSC3, MYO9A, TRPS1, SCD5, RABGAP1, FOXP1

Column: Table1.XLSX-Supplementary_Table_19-Unnamed_3
Caption: Click here for additional data file
Genes (27): LCORL, ZMYM4, NPC1L1, BTK, ATP1A1, TXNDC16, FBN1, PPP1R13B, SFSWAP, PCK1, RXFP2, PBX1, VAV3, FAM3D, IREB2, AP3B1, TF, TAFA1, UGT8, FAM184B, CAAP1, AMOTL1, PLEKHG1, NCAPG, CTCFL, CRADD, KCNJ6

Column: Table1.XLSX-Supplementary_Table_20-Unnamed_3
Caption: Click here for additional data file
Genes (54): ADPGK, ATXN7L1, MYCN, NAALADL2, PRKD1, SCPEP1, EIF4E, BTK, SLC22A15, HYDIN, ADPRH, CPNE4, LINGO2, SH3PXD2B, MOGAT1, PPP1R1C, TF, ABHD6, CFAP45, SLCO2A1, FBN1, TWIST1, ATAD5, RTP4, ATF6, LRIG2, ADAMTS20, MEOX2, GAD2, PTPRD, PLEKHG1, MMRN1, LHPP, METAP1, HMGCL, SLC24A4, CHKA, VIRMA, ADGRB3, CCNC, LMO7, SND1, FBXW7, OSBP2, CHST8, MRE11, ZFPM2, CCSER1, OVCH2, TEK, RYR1, USP38, DNM3, PRKG1
